Paper: PMC10804933 (part 6 of 19)
Source: Rummagene, which extracts columns of genes from supplementary tables. Genes are given as human symbols even where the study used another organism, and not in the table's order.

Column: mmc1.xlsx-Table_S7-Unnamed_41
Genes (1123): A1BG, ABCA12, ABCB5, ABCC1, ABCC6, ABCG1, ABHD1, ABLIM3, ACAD8, ACER2, ACMSD, ACOXL, ACSL1, ACVR1, ACVR1C, ADAM22, ADAM8, ADARB2, ADCY5, ADD2, ADGRA1, ADGRG2, ADGRG3, ADGRL3, ADI1, AFMID, AGAP2, AGBL5, AIP, AIRIM, AKR1C1, AKR1C2, ALDH1B1, ALDH1L2, ALKBH7, AMER1, AMER3, AMY2B, ANGPTL3, ANK2, ANK3, ANKH, ANKLE1, ANKRD44, ANKRD50, ANKRD53, ANKRD61, ANKS1B, ANKZF1, ANPEP, AOAH, AP1S1, AP1S2, AP3B2, APAF1, APC2, APOL4, ARF6, ARFGEF3, ARG2, ARHGAP15, ARHGAP28, ARHGEF28, ARID1B, ARL4C, ARMC5, ARMC7, ARMCX2, ARMCX3, ARMCX6, ARPC4, ARRDC4, ARSF, ARSG, ARX, ASAH2B, ASB14, ASF1A, ASGR1, ASIC1, ASNSD1, ASXL3, ATCAY, ATF5, ATL1, ATOSA, ATP2B4, ATP7B, ATP8A1, ATP8A2, ATXN7L3B, B3GALT2, BACH1, BAG1, BBC3, BCAS2, BCOR, BEAN1, BEGAIN, BEST1, BEX1, BEX5, BIRC2, BLOC1S4, BMF, BMP3, BMPER, BOLA1, BPGM, BPNT1, BRINP1, BRMS1L, BSN, BTBD9, BTG1, C11orf42, C11orf68, C14orf132, C17orf113, C1QTNF2, C1QTNF4, C3orf38, C3orf70, C6, C6orf163, C8orf33, C8orf58, CABYR, CACNA1B, CACNA1C, CACNA2D1, CACNB4, CACNG2, CACNG4, CADM3, CALB2, CALCOCO1, CAMK1G, CAMK2N1, CAMK4, CAMKK1, CAMSAP3, CAPN14, CARD11, CARMIL2, CASK, CASP6, CASTOR1, CATSPERG, CBX6, CCDC112, CCDC149, CCDC28A, CCDC3, CCDC71, CCDC85B, CCDC88A, CCND3, CCSAP, CCSER1, CD200, CD24, CD247, CDC42EP3, CDH2, CDH22, CDH26, CDHR2, CDK3, CDK5R1, CDKN1B, CDKN2AIP, CEACAM19, CELF4, CEP15, CEP170B, CERS1, CERS3, CFD, CFL2, CGREF1, CHAC2, CHD7, CHGB, CHL1, CHMP5, CHRD, CHRNA7, CHRNB2, CHST12, CHST15, CILK1, CINP, CITED2, CLASP1, CLDN5, CLEC18B, CLVS1, CLVS2, CMIP, CMPK1, CNDP2, CNOT7, CNOT8, CNR1, COA8, COBL, COG1, COXFA4L2, CPEB3, CPLX2, CPNE9, CPO, CRABP2, CRACD, CREBL2, CREG1, CRIM1, CSAD, CSDC2, CSGALNACT2, CSMD3, CTDNEP1, CTNNA2, CTSH, CTXND2, CXCR4, CYLD, CYTH1, CYTH2, DAO, DAPK1, DBNDD1, DBNDD2, DCAF11, DCN, DCTN1, DCX, DENND10, DEPDC7, DERL1, DEXI, DGKI, DIAPH1, DIMT1, DIRAS1, DISP3, DLEU7, DLG3, DLGAP3, DLX1, DLX2, DLX5, DLX6, DMAP1, DNAAF10, DNAJB2, DNAJC18, DNAJC6, DND1, DOCK9, DOHH, DPF3, DPM2, DPP6, DRAXIN, DRC5, DRP2, DSCAML1, DSTN, DUS4L, DUSP26, DUSP3, DYNC1I1, DYNC1LI1, DYRK2, EAF1, EBLN2, ECI2, ECT2L, EDEM1, EDN1, EEA1, EFCAB5, EFNB2, EHD1, EHD3, EHHADH, EIF1AX, EIF3F, EIF4EBP1, EIF4EBP3, ELAVL4, ELFN2, ELMO1, ELOVL6, ENC1, ENG, ENHO, ENPP4, EPHA5, EPN1, EPOR, ERAL1, ERBB4, ERC2, ERO1B, ETFB, ETFBKMT, EXOSC4, EYA1, EYS, F8A3, FADD, FADS3, FAIM2, FAM110A, FAM110B, FAM13C, FAM168A, FAM217B, FAM3A, FAM50B, FAR2, FBXL3, FBXL6, FBXL8, FCGBP, FCHO1, FDX2, FDXACB1, FEM1A, FEM1B, FEM1C, FEZ1, FEZ2, FGD6, FGF12, FGF13, FGF5, FIZ1, FJX1, FKBP4, FLRT1, FOXO3B, FOXO6, FRMPD3, FURIN, FXYD6, G3BP2, GABARAPL1, GAD2, GAL3ST3, GALNT11, GALNT13, GALNT18, GALNT4, GCC1, GCNA, GCNT2, GEMIN4, GEMIN6, GFOD1, GFOD2, GFPT2, GIPC2, GLCE, GLRA2, GLRX5, GLT1D1, GMDS, GNA14, GNAQ, GNG2, GNPNAT1, GOLGA6L4, GOLGA6L9, GOLGA7B, GORAB, GP1BB, GPATCH11, GPD1, GPD1L, GPHRB, GPN3, GPR153, GPR155, GPR19, GPR27, GPR34, GPRASP1, GPRASP2, GPRIN1, GRIK2, GRIP2, GRK7, GRPEL2, GRXCR1, GSE1, GSX1, GTF2IRD2B, GUCD1, GZF1, H1-10, H2BC11, H2BC15, H3-3B, H3C1, H3C10, H3C13, H4C15, HAUS7, HCFC1R1, HCRT, HCRTR2, HDX, HECA, HECW1, HEXIM2, HGH1, HIGD1C, HIVEP1, HIVEP3, HMOX2, HNRNPH2, HOOK2, HPCAL1, HPDL, HPS6, HRH2, HS3ST5, HSD3B7, HSF4, HYI, IBA57, IFI16, IFI27L2, IFIT3, IFIT5, IFNAR1, IGDCC4, IGF1R, IGFL4, IGIP, IKZF5, IL17RD, IL20RB, IL27RA, IL7, INA, INF2, ING1, INO80B, INPP5K, INTS5, IQSEC3, IRAK3, IRF2BP1, IRF2BPL, IRF7, ISCA1, ISCA2, ITGA8, ITGAL, JMJD6, JMJD7, JPH4, JUP, KALRN, KANK4, KBTBD11, KBTBD6, KCND2, KCNH8, KCNJ3, KCNK3, KCNMB1, KCNMB2, KCNMB4, KCNQ2, KCNRG, KCNT1, KCTD12, KCTD21, KCTD7, KDM8, KEL, KIAA0930, KIDINS220, KIF26A, KIF3C, KIF5A, KIF5C, KIFAP3, KIRREL3, KITLG, KLC4, KLF11, KLF13, KLF7, KLHDC8A, KLHL1, KLHL17, KLHL26, KLHL34, KLHL35, KLHL4, KLHL9, KRT8, KTI12, LAIR1, LAMA5, LAMB3, LASP1NB, LBH, LCMT2, LCTL, LDAF1, LEAP2, LEFTY1, LGALS9, LGI1, LGR5, LHFPL4, LHFPL5, LIMA1, LIN37, LIPA, LMO2, LMTK3, LNPK, LONRF2, LOXHD1, LOXL3, LRFN1, LRRC1, LRRC3, LRRC55, LRRC63, LRRC7, LRRN3, LRRTM1, LRRTM4, LTBP4, LVRN, LYSMD1, LYSMD3, MACC1, MACROD1, MAD2L1BP, MAGED1, MAGEE1, MAGEF1, MAGI1, MAGI3, MAK16, MANEAL, MAP1S, MAP3K13, MAP3K21, MAP3K7CL, MAPK13, MAPK8IP2, MAPKAPK2, MAPT, MAST1, MATN4, MBOAT2, MCTP2, MCUB, MDGA1, MED16, MED20, MED8, MEF2C, MEIOC, MEPCE, METAP1D, METTL18, MEX3B, MFNG, MFSD2A, MGAT5B, MINDY1, MLLT11, MLLT3, MMP2, MMRN2, MOAP1, MOB2, MPDZ, MPHOSPH10, MPP2, MRAP, MRFAP1L1, MRPL22, MRPL50, MRPS18C, MRPS2, MSH4, MSRA, MTMR7, MTSS1, MTUS1, MYCBP, MYCBP2, MYCL, MYO1D, MYO1H, MYOCD, MYOM2, MYT1L, NAA60, NACAD, NANOS1, NAP1L3, NAT16, NAV3, NBL1, NBPF20, NCOA7, NDRG1, NDUFB9, NDUFC1, NECTIN1, NELFB, NETO2, NEURL2, NFAM1, NFIB, NFIX, NFKBIA, NHS, NHSL3, NIBAN2, NKAIN2, NKAPL, NKRF, NLN, NLRC4, NLRP1, NNMT, NOA1, NOL3, NOP9, NPAS1, NPB, NPDC1, NPIPA2, NPIPA5, NPIPA8, NPIPB7, NPPA, NPRL2, NPTXR, NQO2, NR2F1, NR2F2, NR3C2, NRIP3, NRXN2, NTMT2, NUDT15, NUDT19, NWD2, NXN, NXPE3, OCLN, OPTC, OPTN, OR3A3, OSBPL10, OSBPL5, OTUB2, OTUD1, P2RY8, P4HA2, PABIR1, PABPC5, PAK3, PAK5, PAPOLB, PAPSS2, PARD6G, PARP16, PCDH8, PCDH9, PCDHA1, PCDHA2, PCDHGA12, PCDHGA8, PCOLCE2, PCSK2, PDCL, PDE2A, PDE4DIP, PDE6D, PDE9A, PDK2, PDLIM1, PDP1, PDZRN3, PECAM1, PECR, PGAP1, PGBD2, PGBD5, PHKB, PHLDB1, PIK3CD, PINK1, PIP5K1B, PJA1, PKD1L3, PLA2G12A, PLA2G1B, PLA2G4C, PLBD2, PLCB1, PLCH2, PLD5, PLEKHB1, PLEKHF2, PLEKHG5, PLET1, PLGLB2, PLK2, PLP1, PLPP6, PLPP7, PLS3, PNCK, PNMA1, PNMA6A, PNOC, PNPLA7, PNRC1, PODXL2, POGK, POLD4, POLL, POLR1G, POP7, PORCN, POU2F2, POU4F1, PPFIBP2, PPM1N, PPP1R12B, PPP1R15A, PPP1R3D, PPP1R9B, PPP2R3A, PPT1, PRAP1, PRDM1, PRKAB1, PRKAB2, PRKAR2B, PRKCA, PRKCD, PRMT6, PRMT8, PROS1, PROX1, PRPH, PRPS1, PSD2, PSG8, PSMB10, PSPN, PSTK, PTGFR, PTGIS, PTPRB, PTPRN, PTPRR, QNG1, QPCTL, QSOX1, QTMAN, RAB33A, RAB3A, RAB3IP, RAB40B, RAB8B, RABGGTA, RADX, RALBP1, RAP2A, RAPGEF3, RASSF2, RBM15B, RBM24, RBMXL1, RCBTB2, REDIC1, REEP1, RETREG2, RGS2, RGS5, RGS7BP, RHOBTB2, RHOU, RIMBP2, RIMKLA, RIMS1, RIMS3, RIN2, RIOX1, RIPOR2, RIPPLY2, RMP64, RND1, RND3, RNF112, RNF113A, RNF125, RNF166, RNF180, RNF19B, RPP25L, RPUSD2, RRAGA, RRAGC, RSL24D1, RSU1, RTL10, RTL6, RTN1, RTN2, RUNDC3A, RUVBL2, RXRA, SACK1A, SALL1, SAMD10, SAMD14, SCEL, SCG3, SCGN, SCML1, SCN3B, SCUBE2, SCX, SDK2, SEC14L5, SEL1L3, SEMA3A, SEMA3B, SEMA4F, SEPHS2, SEPTIN5, SERF1B, SERP2, SERPING1, SGIP1, SGTB, SH2D4B, SH3BP5, SH3PXD2A, SH3RF3, SHANK2, SIAH2, SIPA1L1, SIPA1L2, SIRT1, SLA2, SLAIN1, SLC10A4, SLC12A6, SLC16A7, SLC17A4, SLC1A1, SLC24A5, SLC25A11, SLC25A21, SLC25A4, SLC26A4, SLC27A3, SLC27A6, SLC2A13, SLC32A1, SLC34A2, SLC35B2, SLC35D4, SLC37A1, SLC38A1, SLC47A2, SLC6A6, SLC8B1, SLC9A1, SLC9B2, SLCO5A1, SLFN5, SLIT1, SMARCD1, SMG8, SMIM13, SMIM20, SMN1, SMOX, SMTNL1, SMUG1, SMYD2, SNAI2, SNAP25, SNURF, SNX10, SOBP, SORCS3, SOWAHC, SOX11, SOX8, SP100, SP8, SPAG6, SPATS1, SPIN2A, SPIN3, SPINK9, SPOCK1, SPOCK3, SPRN, SPRYD3, SPRYD7, SPSB2, SPTBN1, SRD5A1, SRD5A3, SREK1IP1, SRRM3, ST18, ST3GAL4, ST6GAL1, ST8SIA5, STARD10, STEAP2, STK10, STK31, STMN2, STOML1, STUB1, STX3, STX7, SUB1, SUN2, SUPT4H1, SVBP, SVEP1, SVOP, SWSAP1, SYF2, SYN1, SYT1, SYT14, SYT2, SZRD1, TAF1A, TAF5L, TAF7, TAF9, TAFA2, TAGAP, TAS1R3, TBC1D2, TBC1D30, TBC1D9, TBCC, TBL3, TCEAL5, TCEAL6, TCF4, TCN2, TEN1, TEX101, TEX14, TFB2M, THAP1, THAP11, THAP7, THRA, THRB, THSD7B, TIGD3, TIMM8A, TIPARP, TIRAP, TLCD5, TMCO6, TMEFF2, TMEM115, TMEM123, TMEM150A, TMEM150C, TMEM151B, TMEM167B, TMEM185B, TMEM200C, TMEM203, TMEM213, TMEM53, TMOD2, TMTC4, TMX4, TNFSF12, TNK1, TNR, TNS2, TOP6BL, TP63, TPBG, TPP1, TPRG1L, TPST1, TRAPPC4, TRHR, TRIM62, TRIM67, TRIM8, TRMT10A, TRMT61A, TSC22D3, TSPAN11, TSPAN13, TSPEAR, TSPO, TSPYL1, TSR3, TSTD1, TTC39B, TTLL12, TUBA1A, TUBA1C, TUBB2A, TULP3, TUSC2, TWF2, TWIST1, TWNK, TXN, TXNIP, UBL4A, UBQLN2, UCHL1, UCK1, UNC5A, UNC5B, UNC79, UPK1B, UPP2, USP27X, USP28, VAMP3, VASH1, VASH2, VAV2, VAX2, VPS11, VPS37D, VSTM2A, WDR47, WDR86, WIPI1, WNT5A, WNT9A, WWP1, XKR7, YIPF3, YOD1, YPEL4, YPEL5, ZBTB16, ZBTB18, ZBTB46, ZBTB6, ZBTB8B, ZC2HC1A, ZC3H11B, ZCCHC12, ZDHHC2, ZFP28, ZFP37, ZFP69B, ZFTA, ZFYVE28, ZHX1, ZKSCAN4, ZNF174, ZNF185, ZNF256, ZNF322, ZNF324B, ZNF33A, ZNF33B, ZNF408, ZNF483, ZNF484, ZNF488, ZNF491, ZNF536, ZNF547, ZNF554, ZNF556, ZNF57, ZNF579, ZNF628, ZNF688, ZNF696, ZNF704, ZNF71, ZNF74, ZNF746, ZNF765, ZNF768, ZNF773, ZNF791, ZNF792, ZNF821, ZNF830, ZNHIT2, ZXDA, ZXDB

Column: mmc1.xlsx-Table_S7-Unnamed_42
Genes (1061): AATF, ABCB5, ABCC11, ABCC8, ABCD1, ABCG1, ABHD11, ABHD17A, ABRACL, ACAA1, ACKR1, ACMSD, ACRBP, ACSL1, ACTR10, ACTR8, ACVR1, ACVR1C, ADA2, ADAM28, ADAM9, ADAMTS10, ADAMTS4, ADARB2, ADCY8, ADGRF3, ADGRG3, ADH5, ADIPOR1, AFDN, AGPAT4, AKAP17A, AKNA, AKR1C1, AKR1C2, AKT1S1, AKT3, ALDH1L2, ALDOA, ALKBH1, ALKBH6, AMBN, AMER1, AMH, AMOTL2, ANK2, ANKH, ANKRD44, ANKRD7, ANKS1B, ANKUB1, AP1S2, APOBEC2, APOL4, ARAP3, ARHGAP25, ARHGEF28, ARID1B, ARID5A, ARL17B, ARL9, ARMC10, ARMCX1, ARMCX5, ARMH4, ARRDC4, ARSF, ARSG, ARX, ASAH2B, ASB14, ASIC3, ASS1, ASXL3, ATCAY, ATL1, ATOSA, ATOSB, ATP1B1, ATP2B1, ATP7B, AUH, AURKC, AUTS2, AZU1, BACC1, BACH1, BBC3, BCOR, BEGAIN, BEX5, BFSP2, BIRC2, BLVRA, BMF, BMP2, BORCS6, BRINP1, BRME1, BSDC1, BTBD6, BTBD9, BTG1, C11orf42, C14orf132, C16orf95, C19orf12, C1orf21, C22orf23, C2orf66, C8orf58, CA5A, CACNA1B, CACNA2D1, CACNB3, CACNG4, CADM1, CALB2, CALCOCO1, CAMK4, CAMKK2, CARD11, CASK, CASP6, CATSPERG, CAVIN4, CBLB, CCDC112, CCDC28A, CCDC3, CCDC61, CCDC88A, CCER2, CCSAP, CD24, CD27, CD36, CD8A, CDCA7, CDCA7L, CDH12, CDH2, CDH22, CDH24, CDK3, CDPF1, CDRT4, CELA2B, CELF3, CELF4, CELSR3, CEP15, CEP68, CERK, CERS3, CERS5, CERS6, CGAS, CHCHD4, CHD7, CHL1, CHRNA3, CHRNE, CIRSR, CLASP1, CLCN2, CLEC18B, CLGN, CLIC2, CLVS1, CLVS2, CMPK2, CNGA4, CNN2, CNTNAP1, CNTNAP3B, CNTNAP5, COA8, COL25A1, COL9A3, COLGALT1, COLGALT2, COMMD2, COPG1, CORO7, COX7A1, CPA6, CPAP, CPEB2, CPLX1, CPLX2, CR1L, CRACD, CRACR2A, CRADD, CRBN, CREBRF, CRIM1, CRMP1, CSDC2, CSGALNACT2, CSMD3, CSTB, CTNNA2, CTSH, CTU1, CTXND2, CXCL13, CXorf38, CYLD, CYP19A1, CYP4F22, CYSLTR1, DAAM1, DAP3, DBNDD2, DBR1, DCBLD2, DCLK2, DDX19B, DDX28, DDX41, DENND2A, DENND3, DEPDC7, DHDDS, DHRS1, DIO1, DIRAS3, DLEU7, DLG3, DLGAP4, DLX1, DLX5, DLX6, DMAC2, DNAH11, DNAH3, DNAJC12, DNAJC14, DNAJC30, DNAJC6, DND1, DOCK5, DOCK8, DOK1, DOK3, DOK4, DOLK, DRAM2, DRAXIN, DRC5, DSC2, DSCAML1, DUSP1, DYNC1H1, DYNC1I1, DYNC1LI1, EBAG9, ECI2, ECT2L, EDN1, EEA1, EFCAB5, EHBP1L1, EHD1, EHD3, ELAVL4, ELF2, ENO4, ENOX1, ENPP1, EOGT, EOLA2, EPHX1, EPOR, EPX, ERC2, ERCC6L, ETFRF1, ETS1, EXOC8, EXOSC10, FABP3, FADD, FAM110A, FAM149A, FAM20A, FAM228A, FAM229A, FAM50B, FAP, FAT2, FBP1, FBXO6, FBXW10, FBXW10B, FCGBP, FHL2, FHOD1, FIBP, FKBP1B, FLOT2, FLRT1, FMN1, FNDC5, FOCAD, FOXO3, FOXO3B, FOXO6, FOXP2, FOXP4, FRMPD1, FRY, FUCA1, FURIN, FXYD2, FXYD6, GABRD, GAD2, GALK1, GALNT13, GALNT14, GAP43, GARIN5A, GAS2L3, GCNT2, GCNT3, GCNT7, GDAP1, GFER, GHITM, GJA9, GJD2, GLCE, GLE1, GLOD4, GLRA2, GLS, GMIP, GNA14, GNAI2, GNAQ, GNB5, GNG2, GNRHR, GOLGA6L10, GOLGA6L4, GOLGA6L9, GOLIM4, GP6, GPATCH3, GPCPD1, GPN1, GPR137C, GPR153, GPR34, GPR37, GPR82, GRHL1, GRIN3B, GRIP2, GRPEL2, GSE1, GSTA4, GSTK1, GTF2E1, GTF2IRD2, GZF1, H1-10, H1-4, H2AC11, H2AC13, H2AC15, H2AC19, H2AC20, H2AC21, H2AC8, H3C1, H3C10, H3C13, H4C11, H4C13, H4C15, H4C2, H4C5, HCCS, HCFC1R1, HCRT, HDX, HEATR5B, HECW1, HEXD, HIF3A, HIP1, HIVEP1, HMBOX1, HMGN2, HNRNPA1L2, HNRNPA1L3, HS1BP3, HSD17B1, IDO1, IFI16, IFI27L2, IFIT2, IFIT3, IFT46, IGF1R, IGSF21, IGSF8, IL17RD, IL1RAPL2, IL20RB, IL7, IMPG2, INHBB, INSL6, INSM1, IPO4, IQGAP1, IQSEC3, IRF2BP1, IRF7, ISCA1, ISM1, ISY1, ITGA10, ITGA3, ITPRIP, JMJD7, JOSD2, JRKL, JUP, KALRN, KAT6B, KBTBD11, KCNA5, KCNB2, KCNH8, KCNK6, KCNMB2, KCNN1, KCNQ3, KCNRG, KCTD9, KDM5B, KDM7A, KEL, KIAA1191, KIAA1328, KIF26A, KIF3C, KIF5A, KIF5C, KIRREL3, KIT, KITLG, KLC4, KLF10, KLF13, KLF7, KLHDC8A, KLHL26, KLHL34, KLHL35, LAG3, LAMA5, LAMTOR2, LARP6, LASP1NB, LBH, LCA5L, LDOC1, LENG1, LEPR, LGR5, LHFPL5, LHFPL7, LIMA1, LIN28B, LOXHD1, LOXL3, LPAR2, LRP8, LRRC1, LRRC3, LRRC37A, LRRC39, LRRC55, LRRC66, LRRC7, LRRD1, LRRN3, LRRTM1, LVRN, LXN, LYPLA1, LYRM9, LYSMD4, MACC1, MACROD1, MAGI1, MAML3, MAN1A1, MANEAL, MAP1A, MAP3K13, MAPK8, MAPK8IP2, MARCOL, MARF1, MASP2, MAST1, MCAT, MCF2L, MCTP2, MCUB, MDGA1, MED8, MEIS3, METAP1D, METTL13, MEX3A, MEX3B, MFSD6, MGARP, MGAT5, MGST3, MICAL1, MICALL1, MICU1, MICU2, MIMS2, MINDY2, MKRN1, MKRN3, MLANA, MLLT11, MOB3A, MOCS3, MON1A, MOSPD3, MPDZ, MPHOSPH6, MPP7, MRM1, MRM3, MRPL35, MRPL55, MSANTD1, MSANTD3, MSN, MT1F, MTA2, MTCL3, MTMR7, MTO1, MTSS1, MXI1, MYADM, MYC, MYH3, MYH7B, MYH9, MYO18A, MYO1D, MYO3A, MYOT, MYT1, MYT1L, NABP1, NABP2, NACAD, NADSYN1, NAIP, NANOS3, NATD1, NAV3, NBL1, NCAM1, NDRG1, NDST4, NDUFB9, NECAB1, NFATC1, NFIB, NFIX, NGLY1, NHEJ1, NKAPL, NLK, NLRP1, NNMT, NOA1, NOCT, NOL4, NPTXR, NR1I3, NR2F2, NR3C1, NRP2, NRXN3, NT5DC2, NTAN1, NTMT2, NUB1, NXN, NXPE3, OARD1, OAZ2, OCLN, OGFOD2, OIT3, OOEP, OPRD1, OPTC, OPTN, OR3A3, OR4D9, OSER1, OSMR, OTX1, PAK3, PAK5, PALM2AKAP2, PALM3, PAPOLG, PARP11, PARP16, PARP4, PAX5, PAX6, PAX8, PCDH9, PCDHA10, PCDHA11, PCDHA12, PCDHA13, PCDHA3, PCDHA4, PCDHA5, PCDHA7, PCDHA9, PCDHAC1, PCDHB11, PCDHB12, PCDHB13, PCDHB3, PCDHB7, PCDHGA2, PCDHGA6, PCDHGA7, PCK2, PDCD2L, PDCL, PDCL2, PDE2A, PDE4D, PDE4DIP, PDE5A, PDE9A, PDK2, PDLIM2, PDP1, PDZK1, PDZRN3, PEBP4, PEX11G, PFDN2, PFN2, PFN4, PGBD5, PGLS, PHKB, PHLDB1, PIWIL2, PIWIL4, PJA1, PKHD1, PLA2G1B, PLBD2, PLCH2, PLEKHA2, PLEKHF2, PLPBP, PLXNB2, PLXNC1, PNPLA7, POLR1G, POLR2J2, POPDC2, POU4F1, PPM1N, PPP1R12B, PPP1R15A, PPP1R1B, PPP2R3A, PRAM1, PRAP1, PRDM1, PRELP, PREP, PRICKLE2, PRKAB2, PRKCA, PRKX, PROX1, PRPF38A, PRPH, PRRT3, PSEN1, PSG8, PSMB5, PSME1, PTBP3, PTS, QSOX1, QTMAN, RAB11FIP4, RAB30, RAB33B, RAB5C, RAB8B, RAMP2, RAPGEF3, RASGEF1B, RASSF2, RBM22, RBM24, RBP1, RCOR2, REEP3, RGPD4, RGS5, RHEBL1, RIMBP2, RIMKLA, RIN2, RIOK1, RIPOR2, RND3, RNF112, RNF122, RNF19A, RNF24, ROBO2, RPS6KA1, RPS6KA2, RPS6KB2, RPUSD4, RSAD2, RSL1D1, RTL6, RTN2, RUFY2, RUNDC3A, RXRA, RYR3, SALL1, SAMD14, SCART1, SCGN, SCHIP1, SCX, SDK2, SEL1L3, SEM1, SEMA3A, SEMA3C, SEMA6C, SEPTIN1, SERF1B, SERINC1, SERINC5, SERPINE3, SERPING1, SERTAD2, SESN1, SFTPD, SGIP1, SH2D3C, SH3BP5, SHB, SHC2, SHF, SHKBP1, SHTN1, SIGIRR, SKIDA1, SLA2, SLAIN1, SLC10A4, SLC12A8, SLC17A4, SLC18A2, SLC25A24, SLC26A4, SLC27A3, SLC27A6, SLC32A1, SLC34A2, SLC35C1, SLC37A1, SLC38A1, SLC46A1, SLC48A1, SLC4A5, SLC67A2, SLC8B1, SLCO3A1, SLIT1, SMARCE1, SMG8, SMIM17, SMIM20, SMN2, SMOC1, SMOX, SMPD3, SMPDL3A, SMTNL1, SMYD2, SNAP25, SNRNP27, SNX12, SNX15, SOBP, SOCS2, SORBS3, SOX11, SOX4, SOX8, SP4, SP8, SPAST, SPATA3, SPATA9, SPATS2, SPDYE2B, SPINK13, SPSB2, SRD5A1, SRGAP2, SRGAP2B, SRPRA, SRRM3, SRRM4, SRRM5, SRXN1, ST18, ST3GAL4, ST6GAL1, ST8SIA5, STC1, STK10, STKLD1, STMN2, STMN4, SUB1, SUSD1, SVIL, SVOP, SVOPL, SWT1, SYCP3, SYN1, SYN3, SYNPR, SYNRG, SYT1, SYT11, SYT14, SYT15, SYT2, TAFA2, TAS2R4, TBC1D25, TBC1D9, TBCC, TBL1X, TBPL2, TBXAS1, TCEAL7, TCEANC, TCF4, TCP11L2, TET3, TEX101, TEX15, TEX29, TFB2M, TGFB1I1, THRB, TIAM2, TICAM2, TLE1, TLE2, TLE6, TMC1, TMEFF2, TMEM123, TMEM131L, TMEM132E, TMEM167B, TMEM169, TMEM179, TMEM200A, TMEM265, TMEM269, TMEM272, TMEM38A, TMEM41A, TMEM63B, TMEM74, TMTC2, TMTC4, TNFAIP1, TNFAIP3, TNFRSF21, TNK1, TNR, TNS2, TOLLIP, TOMM40L, TOP1MT, TOP2B, TOP6BL, TOX3, TOX4, TP53I3, TP53INP2, TPD52, TPGS2, TPP1, TPRG1L, TREH, TRHR, TRIM17, TRIM23, TRIM3, TRIM36, TRIM69, TRIOBP, TRMT10C, TRPV4, TSC22D1, TSC22D2, TSGA13, TSPAN14, TSPAN16, TSPAN17, TSPO, TTBK1, TTC9C, TTLL13, TUBA1C, TUT7, TVP23C, TXN, TXNL4A, UBALD2, UBE2L6, UCN, UNC5B, UNC5C, UPK3BL2, UPP2, URM1, USF3, USH2A, USP27X, USP28, USP6, UTP11, UTP23, VAMP8, VASH1, VAV2, VAX1, VCPIP1, VIP, VSTM2B, VTA1, WDR47, WDR74, WDR86, WFDC3, WIPI1, WNT2B, WNT7A, XAB2, XKR7, YKT6, YPEL3, YPEL4, ZAN, ZBTB16, ZBTB17, ZBTB18, ZBTB21, ZBTB3, ZC2HC1A, ZC3H11A, ZC3H11B, ZC3HC1, ZFY, ZFYVE28, ZKSCAN3, ZNF135, ZNF142, ZNF174, ZNF208, ZNF217, ZNF233, ZNF281, ZNF286A, ZNF3, ZNF317, ZNF33B, ZNF345, ZNF354B, ZNF415, ZNF433, ZNF441, ZNF525, ZNF534, ZNF543, ZNF547, ZNF552, ZNF570, ZNF597, ZNF646, ZNF653, ZNF668, ZNF669, ZNF677, ZNF699, ZNF703, ZNF704, ZNF707, ZNF71, ZNF737, ZNF74, ZNF792, ZNF799, ZNF816, ZNF829, ZNF836, ZNF865, ZNF888, ZNF93, ZNHIT2, ZNHIT3, ZPR1, ZRSR2, ZSCAN16, ZSCAN2, ZSCAN20, ZSCAN9, ZSWIM4

Column: mmc1.xlsx-Table_S7-Unnamed_43
Genes (1036): AAR2, ABCB1, ABHD10, ABHD14B, ABHD17B, ACER2, ACKR3, ACOT12, ACRBP, ACSL5, ACSM3, ACTR8, ACVR1C, ADAM29, ADAMTS16, ADAMTS5, ADCY5, ADGRD1, ADGRG3, ADGRL3, ADORA2A, AFAP1L1, AGPAT4, AJAP1, AKAP17A, AKAP5, AKAP7, AKAP9, AKNA, AKR1C1, AKR1C2, ALDH1B1, ALDH1L2, AMER2, AMER3, ANGPTL3, ANK1, ANKEF1, ANKLE1, ANKRD40, ANKRD50, ANO4, AOAH, AP1S1, AP1S3, AP3S1, ARAF, ARFGEF3, ARHGAP18, ARHGAP23, ARHGAP44, ARHGAP8, ARHGEF3, ARID5B, ARK2C, ARL4C, ARL4D, ARMC5, ARMCX1, ARRB1, ARX, ASB14, ASCL1, ASPDH, ASPHD1, ASPHD2, ASTN1, ATCAY, ATP6V0A4, ATP8A2, ATRNL1, ATXN1, ATXN7L3B, AVIL, AZU1, BAALC, BAK1, BAP1, BBS12, BCL10, BCL11A, BCL2L15, BEND4, BEND5, BID, BLOC1S3, BLOC1S4, BLZF1, BMF, BMP3, BMPER, BOLA3, BORCS6, BRD3OS, BRF2, BRINP2, BRPF1, BTBD6, BTG1, C10orf90, C11orf96, C12orf42, C14orf132, C17orf113, C1QTNF2, C1orf162, C1orf216, C1orf50, C3orf49, C6orf52, C8orf48, C8orf58, C9orf78, CA5A, CACNA1A, CACNG1, CACNG2, CACNG3, CACNG4, CADPS, CAMSAP3, CAPN12, CAPN5, CARMIL2, CATSPERD, CATSPERQ, CBFA2T3, CCDC174, CCDC184, CCDC3, CCDC38, CCDC50, CCDC62, CCDC71, CCDC71L, CCNG2, CCSAP, CCSER1, CD160, CD163L1, CD8A, CDC42EP3, CDK5R1, CDK5R2, CDKL1, CDKL4, CDKN1C, CDR2L, CEACAM19, CELF4, CELSR2, CEMIP2, CEP170B, CERK, CERS2, CERS3, CES2, CFD, CFTR, CHADL, CHCHD1, CHCHD4, CHCHD7, CHGA, CHL1, CHML, CHN2, CHRD, CHRM2, CHRNB2, CHST1, CHST7, CLDN12, CNDP1, CNGB1, CNTN4, CNTNAP2, CNTNAP4, COL19A1, COL26A1, COL4A1, COL4A2, COL6A3, CORO1A, CPB2, CPEB3, CPO, CPPED1, CPT2, CPTP, CRACD, CREBL2, CREG1, CSRNP3, CTNNBIP1, CTRL, CTTNBP2, CUX1, CUX2, CX3CL1, CXCL13, CXCR4, CYTH1, DACT1, DAO, DCHS1, DCLK1, DCTN5, DCX, DDX41, DDX49, DEDD2, DEPTOR, DGKI, DIMT1, DLGAP2, DNASE1L1, DND1, DNM2, DNM3, DNMT3B, DOCK11, DOCK2, DOK3, DPF1, DPH2, DRC5, DSCAML1, DTX1, DUSP15, DUSP26, DUSP4, DUSP7, EDARADD, EDIL3, EDN1, ELAVL2, ELFN1, ELFN2, ELL2, ELMO1, ELMO3, ELOVL4, EMB, ENTREP2, EOLA1, EPHA10, EPHA3, EPHA5, EPHA6, ERBB4, ERG, ERICH2, ERO1B, ETS1, ETV3, EYA1, F8A1, F8A3, FAAP24, FABP3, FAHD1, FAIM2, FAM107B, FAM110B, FAM131B, FAM135B, FAM178B, FAM194C, FAM217B, FAM222A, FAM90A1, FASTKD5, FBLL1, FBN3, FBXW10B, FEM1A, FEM1B, FGD3, FGD5, FGF13, FGF9, FJX1, FLT1, FMO5, FNBP1, FNDC5, FRAS1, FRAT1, FRAT2, FRMD4A, FRMD5, FUT4, FUT6, FXR2, GAB2, GABRA2, GABRD, GABRQ, GAD1, GADD45A, GALK1, GALNT17, GALNT18, GAS2, GCC1, GCNT2, GDA, GEMIN4, GFER, GIPC2, GIPR, GLDN, GLIPR1, GLIPR1L2, GLRA3, GLT1D1, GMIP, GNA11, GNAI1, GOLGA7B, GPD1, GPR137B, GPR153, GPR158, GPR161, GPR18, GPR35, GPRASP2, GPRIN1, GPX2, GREM1, GRIA1, GRIA3, GRIA4, GRIK2, GRIK3, GRIK4, GRIN2B, GRIN2D, GRIP1, GRIP2, GRK7, GRPEL1, GRPEL2, GRXCR1, GSG1, H2AC14, H2BC26, H2BC5, HCN1, HECW1, HECW2, HERPUD2, HEXIM2, HGH1, HID1, HIP1R, HIVEP3, HNMT, HOMER3, HPD, HPGD, HPS6, HPX, HTATSF1, HTR2C, ID3, IER5, IFFO2, IFI44, IFIT1B, IGF1, IGSF21, INA, INO80C, INSYN2B, INTS5, IQSEC1, IQSEC3, IRF2BPL, IRGM, IRS1, ITIH2, JARID2, JAZF1, JMJD7, JPH3, JPH4, KATNB1, KBTBD6, KBTBD7, KCNAB1, KCNB1, KCNC2, KCNF1, KCNK3, KCNMB4, KCNS3, KCTD11, KCTD2, KDM6B, KHDRBS3, KIAA1958, KIF21B, KIF2A, KIZ, KLF11, KLHL12, KLHL26, KLHL36, KLHL9, KLRD1, KSR1, KTI12, L1CAM, LAIR1, LAMB4, LANCL1, LARGE1, LARP6, LCA5L, LDLRAD4, LHFPL3, LHFPL4, LHX6, LIMS1, LIN7A, LLGL1, LMBR1L, LMTK3, LONRF3, LPCAT2, LRFN2, LRFN5, LRP3, LRRC3, LRRC39, LRRC45, LRRC63, LRRC66, LRRC7, LRRC8B, LRRD1, LRRFIP1, LRRTM1, LSM12, LSM14B, LVRN, LYRM9, LYSMD3, LZTS1, MAD2L1BP, MAF, MAFB, MAGEE1, MAGEF1, MAGEL2, MAGI2, MANEAL, MAP10, MAP3K11, MAP3K20, MAPK10, MAPT, MARCOL, MAST1, MBOAT4, MBP, MCF2, MCF2L, MDGA1, ME3, MEAK7, MED26, MEF2C, MET, METTL18, MEX3B, MGAT2, MIEF2, MIMS1, MMP11, MMP2, MMP24, MMRN2, MNMIP1, MOB3B, MOCS3, MON1A, MOV10L1, MPP1, MPP7, MPPED1, MRM1, MRM2, MRPL46, MRPL53, MSANTD4, MSRA, MTMR7, MTSS1, MYCBP2, MYD88, MYO16, MYRFL, NAA80, NANOS3, NAP1L5, NAT16, NBEA, NCAM1, NCAM2, NCOA2, NDN, NECTIN1, NEIL1, NELL1, NETO1, NETO2, NF2, NFE2L3, NFIL3, NFKBIE, NHSL3, NICN1, NKAIN1, NKAIN2, NLE1, NLN, NLRC4, NLRP2, NMNAT2, NMT2, NOA1, NOP16, NOP9, NPAS1, NPAS3, NPIPB11, NPM2, NPTXR, NQO1, NR1H2, NR6A1, NRCAM, NRP2, NRSN1, NRXN2, NRXN3, NSG2, NTMT2, NTN4, NUAK1, NUDT10, NXPH1, NXPH2, NYAP2, OBSCN, OIT3, OLFM1, OLFM2, OLFM3, OPN3, OPTN, OR4D9, OR51D1, OR5H14, OTOA, P2RY8, PABIR1, PABPC5, PACSIN1, PAF1, PAH, PAK5, PALM3, PAM, PANX1, PAPSS1, PARP8, PCDH11X, PCDH11Y, PCDH19, PCDH8, PCDHA11, PCDHA3, PCDHA7, PCDHB10, PCDHB11, PCDHB13, PCDHB14, PCDHB16, PCDHB2, PCDHB4, PCDHB6, PCDHB9, PCDHGA1, PCDHGA12, PCDHGA7, PCDHGA8, PCDHGA9, PCTP, PDC, PDE11A, PDE1A, PDE4D, PDE4DIP, PDGFC, PDP1, PDZRN4, PECR, PELO, PEX11G, PGAP4, PGBD2, PHACTR3, PHC2, PHETA1, PHF23, PIK3CD, PIP5K1B, PKD1L1, PKHD1, PLA2G10, PLA2G1B, PLA2G4C, PLA2R1, PLCL1, PLCXD2, PLEKHD1, PLEKHH1, PLGLB1, PLGLB2, PLPPR5, PLS1, PLS3, PNMA8A, PNPLA1, POLG, POLR3B, POU4F1, PPIAL4G, PPL, PPP1R15A, PPP1R16B, PPP1R3B, PPP1R9B, PRB1, PRB2, PRDM1, PREP, PRICKLE1, PRKD1, PRKG2, PRKX, PRLHR, PRMT8, PRR4, PRRG1, PRSS51, PSD2, PSPN, PTBP3, PTCHD4, PTGIS, PTPN2, PTPN5, PTPN6, PTPRB, PTPRC, PTPRN, PTPRR, PTPRT, PURG, PVR, PXDC1, PXYLP1, RAB11FIP1, RAB11FIP4, RAB25, RAB40B, RABIF, RAI2, RAMAC, RAP2B, RAPGEF3, RARA, RASD2, RASGRF2, RBM15B, RBM18, RBM38, RBM44, RBM48, RBMS1, RBMS3, RCOR2, REEP1, REPIN1, REPS2, RETREG2, RFX8, RGMB, RGPD1, RGPD3, RGS17, RGS7BP, RHEX, RHOBTB2, RHOU, RHOV, RIIAD1, RIMOC1, RIMS1, RIMS4, RINL, RIPOR2, RNASET2, RNF113A, RNF122, RNF150, RNF19B, RNF24, RNF8, ROBO1, RORA, RPH3A, RPP25, RPUSD1, RPUSD2, RTL5, RTL8A, RUNDC3A, RUNDC3B, RUNX1, RUNX1T1, RUSC1, RYR1, S100G, S1PR2, SACK1A, SACS, SAMD10, SAMD14, SATB1, SBK1, SCAMP5, SCD5, SCEL, SCML2, SCN3B, SCN7A, SCNM1, SCRT1, SCRT2, SCUBE1, SDK2, SDR39U1, SEMA4C, SEMA6C, SEPHS2, SEPTIN5, SERPINE3, SERTAD2, SERTAD3, SETBP1, SEZ6L2, SFXN3, SH2B2, SH2D7, SH3BGRL2, SH3BP2, SH3BP5, SH3BP5L, SHROOM2, SIAH3, SIDT1, SIPA1L2, SIRT4, SLAIN1, SLC1A1, SLC25A34, SLC26A1, SLC2A11, SLC32A1, SLC35A1, SLC35A4, SLC35C1, SLC3A1, SLC45A1, SLC45A2, SLC46A1, SLC49A4, SLC51A, SLC5A4, SLC6A1, SLC6A6, SLC9A7, SLCO4C1, SLCO5A1, SLCO6A1, SLITRK1, SLITRK4, SMIM11, SMIM18, SMPD1, SMPD3, SMTNL1, SNAP25, SNTG2, SNX30, SOCS3, SOX1, SOX11, SOX4, SP9, SPATA3, SPATA9, SPDYA, SPDYE9, SPINK13, SPINK5, SPINK9, SPNS2, SPON2, SPRED3, SPRN, SPRY2, SPSB4, SRRD, SRRM3, SRRM4, SST, ST6GAL1, ST7, ST8SIA2, ST8SIA4, ST8SIA5, STEAP1B, STK31, STOML1, STXBP5L, SULF1, SUV39H1, SV2C, SVEP1, SVOP, SYCP2, SYN1, SYNDIG1, SYNJ2BP, SYT1, SYT13, SYT16, SYTL5, TAF11, TAF1A, TAF7L, TAS1R3, TAS2R31, TBC1D25, TBC1D30, TBC1D3D, TBC1D4, TBCC, TBPL2, TCF4, TDP2, TEK, TENM1, TENM2, TENM3, TENM4, TEX15, THAP10, THAP11, THAP2, THAP7, THG1L, THRB, THSD7B, THY1, TICAM2, TINF2, TIPARP, TKFC, TM6SF1, TMEM108, TMEM115, TMEM121B, TMEM132A, TMEM132B, TMEM132C, TMEM151B, TMEM169, TMEM181, TMEM191C, TMEM201, TMEM203, TMEM213, TMEM255A, TMEM265, TMEM269, TMEM272, TMEM39B, TNFAIP2, TNFRSF21, TOR1B, TOX2, TPK1, TPPP, TPST1, TRAM1L1, TRAPPC14, TREH, TRERF1, TRHDE, TRIM3, TRIM32, TRIM58, TRIM61, TRIM62, TRIM67, TRIM71, TRPM1, TRPM3, TRPM6, TSHZ3, TSKU, TSPAN11, TSPAN33, TSPEAR, TTC39C, TTLL2, TTLL9, TUBB4A, TUSC1, UAP1, UBIAD1, UBL4A, UCK1, UCP1, UCP3, UNC5D, UNC79, UPB1, USP33, USP35, UTP23, VAMP3, VASH2, VGLL4, VILL, VPS11, VSNL1, VSTM2A, VWC2, WDR86, WNT2B, XKR4, XKR7, YAE1, YIPF5, YIPF7, YRDC, ZBTB16, ZBTB2, ZBTB33, ZBTB34, ZBTB38, ZBTB41, ZBTB45, ZBTB46, ZCCHC12, ZDHHC11B, ZDHHC16, ZDHHC9, ZEB2, ZFP69B, ZIK1, ZKSCAN2, ZKSCAN4, ZKSCAN7, ZNF222, ZNF260, ZNF263, ZNF285, ZNF304, ZNF35, ZNF408, ZNF419, ZNF436, ZNF443, ZNF468, ZNF496, ZNF513, ZNF517, ZNF518B, ZNF526, ZNF536, ZNF543, ZNF555, ZNF556, ZNF557, ZNF563, ZNF570, ZNF579, ZNF583, ZNF596, ZNF599, ZNF608, ZNF618, ZNF622, ZNF668, ZNF672, ZNF691, ZNF697, ZNF74, ZNF746, ZNF763, ZNF773, ZNF775, ZNF804B, ZNF829, ZNF843, ZNF845, ZNF853, ZNF865, ZPBP, ZSCAN12, ZSCAN20, ZSCAN25, ZSCAN29, ZSWIM3, ZXDA
